Source: Rummagene, which extracts columns of genes from supplementary tables. Genes are given as human symbols even where the study used another organism, and not in the table's order.

Genes (1075): ABHD17A, ABHD2, ABI3, ACAP1, ACTB, ACTG1, ACTN4, ACTR3, ADD3, ADGRE5, ADGRG1, ADRB2, ADSS2, AGTRAP, AHI1, AHNAK, AHSA1, AKAP13, AKIRIN1, AKNA, AKR1C3, ALG13, ALOX5AP, AMD1, ANKRD37, ANKRD9, ANP32B, ANTKMT, ANXA1, ANXA2, ANXA5, ANXA6, AOAH, APBA2, APTX, AQP3, AREG, ARF4, ARF6, ARHGAP15, ARHGAP25, ARHGAP9, ARHGDIA, ARHGDIB, ARHGEF3, ARID5A, ARID5B, ARL4A, ARL4C, ARL6IP1, ARL6IP4, ARL6IP5, ARMCX3, ARPC1B, ARPC2, ARPC3, ARPC4, ARPC5, ARPC5L, ARRB2, ASCL2, ASXL2, ATF3, ATF7IP2, ATM, ATOX1, ATP1B3, ATP2B1, ATP5F1E, ATP6V0B, ATP6V0C, ATP8A1, AUTS2, B2M, B3GNT7, B4GALT1, BATF, BAX, BAZ1A, BCAS2, BCL11B, BCL2A1, BCL3, BHLHE40, BIK, BIN1, BIN2, BIRC3, BLOC1S1, BLVRB, BNIP3L, BOLA2-SMG1P6, BRD2, BRK1, BST2, BTG1, BTG2, BTN3A2, BZW1, C12orf75, C1orf162, C1orf21, CACYBP, CADM1, CALM1, CALM2, CALR, CAMK4, CAP1, CAPG, CAPN12, CAPN2, CAPZB, CARD16, CASP1, CASP3, CASS4, CAST, CCDC88C, CCDC93, CCL3, CCL4, CCL4L2, CCL5, CCM2, CCND2, CCND3, CCNH, CCR6, CCR7, CCT4, CD160, CD2, CD226, CD244, CD247, CD27, CD28, CD320, CD3D, CD3G, CD40LG, CD44, CD5, CD52, CD55, CD6, CD63, CD69, CD7, CD83, CD84, CD8A, CD8B, CD96, CD99, CDC25B, CDC34, CDC37, CDC42SE1, CDC42SE2, CDK17, CDKN1A, CDKN1B, CDKN2D, CEBPB, CEBPD, CEBPZ, CEMIP2, CEP78, CES1, CFL1, CFLAR, CHD1, CHI3L2, CHMP1B, CHORDC1, CHPT1, CHST7, CHURC1, CISD3, CISH, CITED2, CKLF, CKS2, CLDND1, CLEC2B, CLEC2D, CLIC1, CLIC3, CLU, CMC1, CMC2, CNN2, CNOT6L, COL6A2, COQ7, CORO1A, CORO1B, COTL1, CPNE2, CREM, CRIP1, CRTAM, CRYBG1, CSK, CSNK1D, CSRNP1, CST3, CST7, CTDSP1, CTH, CTPS1, CTR9, CTSC, CTSW, CX3CR1, CXCL16, CXCR3, CXCR4, CXCR6, CYB561, CYBA, CYCS, CYFIP2, CYP51A1, CYSTM1, CYTH4, DAD1, DBI, DCTN6, DCXR, DDIT4, DDX21, DDX24, DDX27, DDX3X, DDX3Y, DDX5, DDX6, DENND2D, DENND4A, DGCR6L, DHCR7, DHRS7, DHX36, DIP2A, DNAJA1, DNAJB1, DNAJB4, DNAJB6, DNAJB9, DNTTIP2, DOK2, DPP4, DSTN, DUSP1, DUSP16, DUSP2, DUSP4, DUSP5, DYNLL1, EEF1A1, EEF1B2, EEF1D, EEF1G, EEF2, EFHD2, EGR1, EI24, EIF1, EIF1AX, EIF1AY, EIF3E, EIF3F, EIF3L, EIF4A1, EIF4A2, EIF4A3, EIF4G2, EIF5, EIF5A, ELF1, ELL2, ELOVL5, EMC7, EMD, EML4, EMP3, ENC1, EOMES, EPS8, ERN1, ETF1, ETV3, EVL, EZR, F2R, FABP5, FAM107B, FAM177A1, FASLG, FBXO34, FBXW5, FCGR3A, FCMR, FCRL6, FDFT1, FEZ1, FGFBP2, FGR, FIS1, FKBP2, FKBP5, FLNA, FLT3LG, FMNL1, FOS, FOSB, FOSL2, FTH1, FUS, FXYD5, FYB1, FYN, G3BP2, GABARAP, GABARAPL1, GADD45B, GAPDH, GATA3, GCSAM, GFPT1, GGA2, GIMAP1, GIMAP2, GIMAP4, GIMAP6, GIMAP7, GK5, GLIPR1, GLIPR2, GLRX, GLUD1, GLUL, GMFG, GNAS, GNB2, GNG2, GNG5, GNLY, GNPTAB, GOLM1, GPBP1, GPCPD1, GPR171, GPR174, GPR18, GPR183, GPR35, GPR65, GPSM3, GSPT1, GSTK1, GSTP1, GTF2B, GTF3A, GTF3C1, GYG1, GZMA, GZMB, GZMH, GZMK, GZMM, H1-3, H1-4, H2AX, H2AZ1, H3-3B, H4C3, HAVCR2, HBP1, HCST, HDDC2, HECTD1, HERPUD1, HES4, HIC1, HLA-B, HLA-C, HLA-DPA1, HLA-DPB1, HLA-DQA1, HLA-DQB1, HLA-DRA, HLA-DRB1, HLA-DRB5, HMGB2, HMGN3, HMOX2, HNRNPA0, HNRNPAB, HNRNPLL, HNRNPUL1, HOPX, HPGD, HSP90AA1, HSP90AB1, HSPA1A, HSPA1B, HSPA5, HSPA6, HSPA8, HSPA9, HSPB1, HSPD1, HSPE1, HSPH1, HTATSF1, ID2, IDH2, IDI1, IDS, IER2, IFITM1, IFITM2, IFNG, IFNGR1, IFRD1, IFT25, IGFBP3, IKZF2, IKZF3, IL12RB2, IL16, IL18RAP, IL21R, IL2RB, IL32, IL7R, INPP4B, INSIG1, IQGAP2, IRF1, IRF2, IRF3, IRF4, IRF8, ISCA1, ISG20, ISG20L2, ITGA1, ITGA6, ITGAM, ITGB1, ITGB2, ITGB7, ITK, ITM2A, ITM2C, IVNS1ABP, JMJD6, JMY, JOSD1, JPT1, JUN, JUNB, JUND, KDM6B, KIF2A, KIR2DL3, KIR2DL4, KIR3DL1, KIR3DL2, KLF2, KLF3, KLF6, KLRB1, KLRC1, KLRC2, KLRC3, KLRD1, KLRF1, KLRG1, KMT2E, KPNA2, KRT86, LAIR1, LAIR2, LAMTOR4, LAPTM5, LAT, LCK, LCP2, LDHA, LDHB, LDLRAD4, LEPROTL1, LGALS1, LGALS3, LILRB1, LIMD2, LIME1, LITAF, LMNA, LMNB1, LPCAT1, LRRFIP1, LSP1, LSR, LTB, LY6E, LY9, LYAR, LYN, LYST, MAF, MAFF, MAGOH, MAP1LC3A, MAP1LC3B, MAP3K8, MAPK1IP1L, MAPRE2, MARCKSL1, MAT2A, MBP, MCL1, MCM6, MCOLN2, MCUB, MED30, METRNL, MFNG, MGAT4A, MIDEAS, MIEN1, MOB4, MORF4L1, MORF4L2, MRPL1, MRPL34, MRPS34, MRPS6, MS4A1, MSC, MSL2, MSN, MT-ATP8, MT-CO2, MT-CO3, MT-CYB, MT-ND1, MT-ND2, MT-ND4, MT-ND4L, MT-ND5, MT1E, MT1X, MT2A, MTHFD2, MTSS1, MXD1, MXI1, MYADM, MYL12A, MYL12B, MYO1F, MYO1G, MYOM2, NAA50, NACA, NAMPT, NARF, NASP, NBL1, NCAM1, NCF1, NCOR2, NCR1, NDUFA12, NDUFB2, NDUFB7, NDUFS5, NEU1, NFE2L2, NFKB1, NFKB2, NFKBIA, NFKBID, NFKBIZ, NHERF1, NIBAN1, NINJ1, NKG7, NME2, NOP53, NOP58, NOSIP, NPDC1, NPM1, NR3C1, NR4A1, NR4A2, NR4A3, NSG1, NSMCE3, NT5C, NUCB2, NUCLEOLIN, NUDT4, NUFIP2, NUP98, OASL, OAT, ODC1, OFD1, OSTF1, P2RY10, P2RY8, PABPC1, PABPC4, PAF1, PALLD, PARD6G, PARP8, PATL2, PAXX, PBX4, PBXIP1, PCNT, PDCD1, PDCD4, PDCL3, PDE3B, PDE4A, PDE4B, PDE4D, PDE7A, PDIA3, PDLIM2, PECAM1, PER1, PFKFB3, PFN1, PGAM1, PGK1, PGLS, PGRMC2, PHACTR2, PHLDA1, PIK3AP1, PIK3R1, PIM1, PIM3, PITPNC1, PLAAT4, PLAC8, PLCG2, PLEK, PLEKHA1, PLEKHA2, PLIN2, PLK3, PLP2, PNISR, PNPLA8, PNRC1, POLD4, POLR1F, POLR2A, POLR3GL, POMP, PPDPF, PPP1CA, PPP1CB, PPP1R10, PPP1R15A, PPP1R16B, PPP1R18, PPP2CA, PPP2R5A, PPP2R5C, PPP3CC, PPP4R3A, PRDM1, PRDX1, PRDX5, PRELID1, PRF1, PRKAR1A, PRKAR2A, PRKCB, PRKCH, PRKX, PRMT2, PRMT9, PRNP, PRR13, PRR5, PRR7, PRSS23, PRXL2C, PSAP, PSMB10, PSMB9, PTGDR, PTGDS, PTGER2, PTGER4, PTMA, PTP4A1, PTP4A2, PTPN18, PTPN22, PTPN4, PTPN6, PTPRCAP, PTPRE, PTRHD1, PWP2, PXN, PYCARD, PYHIN1, RAB11FIP1, RAB29, RAB37, RAB5IF, RAB8B, RAC1, RAC2, RACK1, RALGAPA1, RAMP1, RANBP2, RAP1B, RAP1GAP2, RAP2A, RARA, RASA3, RASGEF1B, RASGRP1, RASGRP2, RASSF1, RASSF2, RBBP8, RBCK1, RBKS, RBM38, RBM8A, RBPJ, RCAN3, RCBTB2, RCSD1, REL, RELB, RGCC, RGS1, RGS14, RGS19, RGS2, RHBDF2, RHOA, RHOC, RHOH, RIPOR2, RNASEK, RNF125, RNF126, RNF138, RNF139, RNF149, RNF168, RNF19A, RNMT, RNPEPL1, RORA, RPL10, RPL10A, RPL11, RPL12, RPL13, RPL14, RPL15, RPL17, RPL18, RPL18A, RPL19, RPL22, RPL23A, RPL24, RPL26, RPL27A, RPL29, RPL3, RPL30, RPL32, RPL34, RPL35, RPL4, RPL5, RPL6, RPL7, RPL7A, RPL8, RPL9, RPLP0, RPP21, RPS10, RPS12, RPS13, RPS14, RPS15, RPS15A, RPS16, RPS18, RPS2, RPS20, RPS23, RPS24, RPS25, RPS26, RPS27A, RPS29, RPS3, RPS3A, RPS4X, RPS4Y1, RPS5, RPS6, RPS6KA1, RPS7, RPS8, RPS9, RPSA, RSBN1L, RSL24D1, RSRP1, RTP5, RUNX3, S100A10, S100A11, S100A4, S100A6, S100B, S1PR1, S1PR4, S1PR5, SACM1L, SAMD3, SAMHD1, SAMSN1, SAP18, SARAF, SASH3, SAT1, SATB1, SC5D, SCML4, SCP2, SDCBP, SEC11A, SEC14L1, SEC23B, SEC62, SELENOK, SELENOW, SELL, SELPLG, SERINC1, SERPINB1, SERPINB6, SERPINB9, SERTAD1, SESN1, SF3A1, SFPQ, SH2D1A, SH2D2A, SH3BGRL3, SH3BP1, SH3BP5, SIRAL2, SIRPG, SIT1, SKIL, SKP1, SLA, SLA2, SLAMF6, SLAMF7, SLBP, SLC12A7, SLC15A4, SLC16A3, SLC1A4, SLC1A5, SLC25A3, SLC25A4, SLC25A6, SLC2A3, SLC38A1, SLC38A2, SLC7A5, SLF1, SLFN5, SMAP2, SMARCA5, SMDT1, SNRPA, SNU13, SNX3, SNX9, SOCS1, SOCS3, SON, SORL1, SP110, SPN, SPOCK2, SPON2, SPRY1, SPRY2, SQSTM1, SRGN, SRPK2, SRRT, SRSF2, SRSF3, SRSF7, SS18L2, SSBP3, SSBP4, ST3GAL4, ST8SIA4, STAMBPL1, STARD7, STAT4, STING1, STIP1, STK17A, STK17B, STK38, STMN1, STRAP, STX11, SUB1, SUN2, SURF4, SYAP1, SYNE1, SYNE2, SYNGR1, SYNRG, SYTL3, TADA3, TAGLN2, TANK, TBC1D10C, TBCB, TBCD, TBX21, TC2N, TCF25, TCF7, TENT4B, TENT5C, TERF1, TERF2IP, TEX264, TFDP2, TFIP11, TGFB1, TGFBR3, TGIF1, THEMIS2, TIGIT, TIMP1, TIPARP, TKTL1, TLE5, TM4SF19, TMBIM1, TMCC3, TMEM14C, TMEM39A, TMEM71, TMF1, TMSB10, TMSB4X, TNF, TNFAIP3, TNFAIP8, TNFRSF14, TNFRSF18, TNFRSF1A, TNFRSF1B, TNFRSF25, TNFRSF9, TNFSF9, TNIP3, TOB1, TOP1, TOX, TPM4, TPST2, TPT1, TRAF1, TRAF3IP3, TRAF4, TRAPPC4, TRAT1, TRIM28, TSC22D2, TSC22D3, TSC22D4, TSPAN14, TSPAN32, TSPO, TSPYL2, TTC38, TTC39C, TUBA1A, TUBA1B, TUBA4A, TUBB, TUBB2A, TUBB4B, TXNIP, TYROBP, UAP1, UBB, UBC, UBE2A, UBE2B, UBE2J1, UBE2L6, UBE2S, UCP2, USP11, USP36, VAPA, VCAM1, VCL, VIM, VPS37B, WBP11, WDR47, WIPF1, XCL1, XCL2, YBX3, YIPF5, YPEL3, YPEL5, YWHAE, YWHAQ, YWHAZ, ZAP70, ZBTB1, ZBTB16, ZBTB38, ZC3H12A, ZDBF2, ZEB2, ZFAND2A, ZFAND5, ZFP36, ZFP36L1, ZFP36L2, ZNF184, ZNF267, ZNF331, ZNF683, ZYX
Column: gutjnl-2021-325915supp004.xlsx-gdT-gene

Genes (6): CD14, CDKN1C, CSF3R, FCGR3A, PF4, S100A12
Column: gutjnl-2021-325915supp001.pdf-117-Unnamed_0

Genes (119): A2M, ACE, ADAM10, ADAM12, ADAM15, ADAM17, ADAM9, AMFR, APLP2, APP, BTLA, CALR, CANX, CCL18, CCL3, CCL3L1, CCL4, CCL5, CCR5, CD160, CD2, CD244, CD27, CD44, CD47, CD48, CD63, CD70, CD74, CD80, CD84, CLCF1, CRTAM, CXCL13, CXCL16, CXCR3, CXCR4, CXCR6, ENG, F2R, FASLG, GNAI2, GNAS, GPI, GSTP1, GZMB, HAVCR2, HLA-A, HLA-B, HLA-C, HLA-E, ICAM1, ICAM2, ICAM3, IFNG, IGF2R, IL10, IL10RA, IL10RB, IL16, IL21, IL27RA, IL2RG, IL6ST, ITGAD, ITGAL, ITGAV, ITGB1, ITGB2, JMJD6, KCNA3, KIR2DL1, KIR2DL3, KIR3DL1, KIR3DL2, KLRC1, KLRC2, KLRD1, LDLR, LILRB1, LRPAP1, LTA, LTB, LY9, MMP9, NCSTN, NECTIN3, NOTCH2, OSM, PDCD1, PSEN1, PVR, RPSA, RTN4R, SELPLG, SEMA7A, SLAMF1, SLAMF6, SORL1, TGFB1, TGFBR1, TGFBR2, TGFBR3, THBS1, TIMP1, TNF, TNFRSF10A, TNFRSF10B, TNFRSF14, TNFRSF1A, TNFRSF1B, TNFRSF25, TNFRSF9, TNFSF12, TNFSF14, TNFSF4, TNFSF9, VCAM1, VIM
Column: gutjnl-2021-325915supp007.xlsx-CD4T_c09_VS_CD8T_c08-gene1

Genes (118): ADAM12, ADAM15, ADAM17, AMFR, APLP2, APP, AXL, BDKRB2, BTLA, CADM1, CALR, CANX, CCL20, CCL4, CCL5, CCR1, CCR4, CCR5, CCR8, CD2, CD27, CD28, CD4, CD40, CD44, CD47, CD48, CD63, CD70, CD74, CD79A, CD84, CLCF1, CTLA4, CXCL16, CXCR3, CXCR6, EBI3, EPHA3, F2R, FAS, GNAI2, GPI, GPR75, GZMB, HLA-A, HLA-B, HLA-C, HLA-E, ICAM1, ICAM2, ICAM3, IFNGR1, IGF2R, IL10, IL10RA, IL10RB, IL15, IL16, IL21R, IL2RA, IL2RG, IL6ST, ITGA3, ITGA4, ITGA9, ITGAL, ITGAV, ITGB1, ITGB2, ITGB7, KCNA3, KIR3DL1, KLRC1, KLRC2, KLRD1, LAMA2, LGALS3BP, LGALS9, LILRB1, LRP1, LRPAP1, LTA, LTB, LY9, MMP9, NCSTN, NOTCH2, PDCD1LG2, PSEN1, PTDSS1, PTGIR, RTN4, SDC4, SELL, SLAMF1, SLAMF6, SORL1, TGFB1, TGFBR1, TGFBR2, TGFBR3, THBS1, TIGIT, TIMP1, TNF, TNFRSF14, TNFRSF1B, TNFRSF25, TNFRSF4, TNFRSF9, TNFSF10, TNFSF12, TNFSF9, TRAF2, TSHR, VIM, ZG16B
Column: gutjnl-2021-325915supp007.xlsx-CD4T_c09_VS_CD8T_c08-gene2

Genes (20): APLP2, C5AR1, CANX, CCL4, CD44, CD48, CD74, CD86, CXCL16, HLA-A, HLA-B, ICAM2, IL1B, ITGB2, LILRB1, LILRB2, TIMP1, TNF, TNFRSF1A, VIM
Column: gutjnl-2021-325915supp007.xlsx-macro_c03_VS_CD4T_c09-gene1

Genes (20): APLP2, APP, CANX, CCR8, CD2, CD44, CD63, CTLA4, CXCR6, GNAI2, HLA-A, HLA-B, HLA-C, ICAM3, IL1R2, ITGB2, LTB, RPS19, TNFRSF1B, VIM
Column: gutjnl-2021-325915supp007.xlsx-macro_c03_VS_CD4T_c09-gene2

Genes (27): APLP2, C5AR1, CANX, CCL4, CCR1, CD44, CD48, CD74, CD86, CXCL16, FPR2, HBEGF, HLA-A, HLA-B, HLA-E, ICAM1, ICAM2, IL1B, ITGA4, ITGB1, ITGB2, LILRB1, LILRB2, TIMP1, TNF, VIM, ZG16B
Column: gutjnl-2021-325915supp007.xlsx-macro_c03_VS_CD8T_c08-gene1

Genes (29): ADRB2, ANXA1, APLP2, APP, CANX, CCL4, CCL5, CCR5, CD2, CD28, CD44, CD63, CTLA4, CXCR4, CXCR6, GNAI2, HLA-A, HLA-B, HLA-C, ICAM2, ICAM3, IL2RG, ITGB2, KIR3DL1, KLRD1, RPS19, TNFRSF1B, VCAM1, VIM
Column: gutjnl-2021-325915supp007.xlsx-macro_c03_VS_CD8T_c08-gene2

Paper: PMC9763233 (part 3 of 3)
